Paper: PMC13731962
Source: Rummagene, which extracts columns of genes from supplementary tables. Genes are given as human symbols even where the study used another organism, and not in the table's order.

Column: IRV-20-e70328-s001.docx-1-Gene_symbol
Genes (10): ATF3 ATF4 DDIT3 DDIT4 EIF2AK2 HSPA1A HSPA1B HSPA5 HSPD1 XBP1
